Paper: PMC8523925
Gene lists read by software from the paper's tables and supplementary files (Rummagene). Names were converted to human gene symbols, whatever the organism studied; row order is not kept.

Column: DataSheet_1.docx-0-Marker
Caption: A panel of CyTOF antibodies combined with 42 metal isotope-tagged antibodies ( **Supplemental Table 1**)  Click here for additional data file
Genes (11): IL7R, CD14, CD19, CCR2, CX3CR1, PTPRC, CD8A, CD4, SELL, MERTK, CD68

Column: DataSheet_1.docx-0-Marker_1
Caption: A panel of CyTOF antibodies combined with 42 metal isotope-tagged antibodies ( **Supplemental Table 1**)  Click here for additional data file
Genes (12): NCAM1, THY1, CXCR3, BST2, CD69, PTPRC, ITGA1, ICOS, CD44, MRC1, ITGAE, CD24
